Source: Rummagene, which extracts columns of genes from supplementary tables. Genes are given as human symbols even where the study used another organism, and not in the table's order.

Genes (7): GPX4 GAPDH FTL SLC40A1 FGL1 FTH1 PTGS2
Column: fphar-14-1148770.nxml--Gene
Caption: were normalized to GAPDH and calculated with 2−ΔΔCT. The primer sequences were listed in **Table 3**  Primer sequences used in qRT-PCRFPNFTHFTLPTGS2GPX4FGL1GAPDH

Paper: PMC10154545
